Gene lists read by software from the paper's tables and supplementary files (Rummagene). Names were converted to human gene symbols, whatever the organism studied; row order is not kept.

Genes (11): CDK12, CTNNB1, HGF, KDM5C, MSH3, POLE, PTEN, RB1, TMPRSS2, TP53, ZEB2
Column: 13000_2024_1511_MOESM1_ESM.xlsx-Supp_Table_1-Unnamed_1

Paper: PMC11191256
